Paper: PMC5438746
Source: Rummagene, which extracts columns of genes from supplementary tables. Genes are given as human symbols even where the study used another organism, and not in the table's order.

Column: oncotarget-08-29487.nxml--Unnamed_1
Caption: expression of mRNA for FAM proteins in MCF7 cells. Results are shown in Table **3**  Effect of ERα silencing on expression of fatty acid metabolic genesGeneACLYACACAFASNSCD1SREBP1VLDLRLPLFABP5FABP7ACSL3ACSL4SLC27A2PLIN2PLIN5LPIN1MGLLPNPLA2PLA2G4ACPT1AACOX2SLC2A1SLC6A14
Genes (22): CPT1A SREBF1 ACACA PLA2G4A LPL ACSL4 ACLY FASN FABP5 SLC6A14 ACSL3 PNPLA2 ACOX2 MGLL PLIN5 PLIN2 LPIN1 FABP7 SLC27A2 SCD SLC2A1 VLDLR
